Source: Rummagene, which extracts columns of genes from supplementary tables. Genes are given as human symbols even where the study used another organism, and not in the table's order.

Genes (6): ABCC4, CAV2, CDA, FMO5, FUT3, HPRT1
Column: main.nxml--Gene_symbol
Caption: the non-essential genes which may be used as a potential drug target. Table 11, **Table 12**  Non-essential genes for dataset “human pancreatic islets from normal and type II diabetic subjects (A)”HPRT1ABCC4FMO5CAV2FUT3CDA

Paper: PMC5331150
